Source: Rummagene, which extracts columns of genes from supplementary tables. Genes are given as human symbols even where the study used another organism, and not in the table's order.

Genes (47): PTP4A1 JUND ZNF335 HLA-C HLA-B DAAM2 RELB RUNX3 ARID4B GNL3 NFE2L3 RAB22A SINHCAF JUN ARHGEF10 OAS3 HLA-A GUSB LTB TNFAIP3 NFKBIA SRSF6 PDGFA BIRC2 FAM53C MAPK6 CD70 NFKB1 IRGQ NINJ1 RFX5 ZBTB1 ZNF195 EI24 SGK1 SEC61A1 GCH1 STAT6 OPTN TNFAIP2 CD83 BIRC3 TNFSF10 CD69 SLC7A6 TRAF4 SLC29A1
Column: msb200984-s2.xls-NFkB_and_C-jun_AP-1_predictions-Unnamed_2
Caption: Supplementary tables referred to in the main manuscript

Genes (75): AGRN CCNE2 PTP4A1 PLPP1 CCDC90B TRIM22 FXYD2 SLC7A6 PPM1D RNPEP FAS FTL STK17A CCR7 ITM2B SESN1 AMZ2 PIDD1 SLC12A2 BIK PHLDA3 TRAF3IP2 TNFSF4 RAD51C RUNX3 TRIM5 DDB2 AEN DENND2D IRAG2 DESI2 NUDT15 CD70 PRKAB1 CDC50A TNFRSF10B ASCC3 DRAM1 BTG1 GTF2B TIGAR RRM1 CD38 CHI3L2 CDKN1A TRIAP1 CCNG1 FBXW7 FDXR XPC LAPTM5 RBM38 BTG3 RNF19B SORL1 SUSD6 ATF3 ICOS BTG2 GAK PLK3 MRPL49 MAP4K4 GAL3ST4 ZNF195 DDX11 ZMAT3 FRMD4A GADD45A NOTCH1 TNFSF9 NSF ISCU GUSB GSS
Column: msb200984-s2.xls-p53_predictions-Unnamed_2
Caption: Supplementary tables referred to in the main manuscript

Genes (16): SORL1 MSX1 CCR7 TMT1A RAD51C PBK H4C1 MRPL57 COL5A1 H2AC7 PECAM1 GIMAP5 MUTYH FAM111A EIF4A1 WBP1L
Column: msb200984-s2.xls-cell_cycle_predictions-Unnamed_2
Caption: Supplementary tables referred to in the main manuscript

Paper: PMC2795478
